Paper: PMC10294231
Gene lists read by software from the paper's tables and supplementary files (Rummagene). Names were converted to human gene symbols, whatever the organism studied; row order is not kept.

Column: Table_1.pdf-1-Molecule
Caption: concentrations and CSF:serum correlations of all cytokines, chemokines, and related molecules are shown in **Supplementary Tables 1, 2**  Click here for additional data file
Genes (15): CCL7 CCL8 CXCL11 CXCL13 CXCL5 CXCL9 FGF2 HGF MIF TNFRSF1B TNFRSF8 TNFSF10 TNFSF12 TNFSF13B TSLP

Column: Table_1.pdf-1-Molecule_1
Caption: concentrations and CSF:serum correlations of all cytokines, chemokines, and related molecules are shown in **Supplementary Tables 1, 2**  Click here for additional data file
Genes (19): CCL2 CD40LG CXCL10 IL13 IL15 IL17A IL18 IL2 IL22 IL27 IL3 IL31 IL4 IL5 IL6 IL7 IL9 KITLG LIF
